Paper: PMC5487918
Gene lists read by software from the paper's tables and supplementary files (Rummagene). Names were converted to human gene symbols, whatever the organism studied; row order is not kept.

Column: JCMM-21-1266-s001.docx-1-Target
Caption: Figure S1 (A) Human prostate cancer tissues as the positive control to test IHC hnRNPK antibody staining. Figure S2 The immunostaining intensity of each sample was graded as negative = 0, weak = 1, moderate = 2, or strong = 3. Representative samples are shown at ×400 magnification. Figure S3 Immunocytochemical analyses of hnRNPK expression in UM‐UC‐3 and T24 cells. Figure S4 hnRNPK overexpression promotes bladder cancer cell proliferation by regulating the cell cycle. Figure S5 hnRNPK promotes anti‐apoptosis and chemoresistance to cisplatin in bladder cancer cells. Figure S6 Western blot verification of hnRNPK stable knockdown efficiency in UM‐UC‐3 cells by lentivirus. Figure S7 Western blot detection of hnRNPK and RNA polymerase II levels in the ChIP assays. Figure S8 ChIP analysis of IgG, hnRNPK, and RNA polymerase II status of candidate hnRNPK target genes in UM‐UC‐3 and T24 cells in DNA gel. Figure S9 ChIP analysis of IgG, hnRNPK, and RNA polymerase II status of candidate hnRNPK target genes in UM‐UC‐3 and T24 cells after knockdown assay. Table S1 Characteristics of patients and tumours in tissue specimens. Table S2 List of primer sequences for PCR studies  Click here for additional data file
Genes (7): XAF1 CCNE2 CCND1 CASP7 ERCC4 ERCC1 G0S2
